Paper: PMC11446333
Source: Rummagene, which extracts columns of genes from supplementary tables. Genes are given as human symbols even where the study used another organism, and not in the table's order.

Column: Supplementary_material-Suppl.1-s1.docx-0-Genes
Genes (11): CDR2, CHRNA7, CNTN6, DOCK8, MYH11, NIPA1, NPHP1, RBM8A, SH2B1, SHOX, STS
